Paper: PMC2923715
Source: Rummagene, which extracts columns of genes from supplementary tables. Genes are given as human symbols even where the study used another organism, and not in the table's order.

Column: 467_2009_Article_1416.nxml--Mutated_gene
Caption: the young, orofaciodigital syndrome, Bardet Biedl syndrome, and nephronophthisis, to name a few (Table **3**)  Ciliopathy-related renal diseasePKD1PKHD1IFT80OFD1MKS1NPHP1TSC1BBS1
Genes (8): BBS1, IFT80, MKS1, NPHP1, OFD1, PKD1, PKHD1, TSC1
